Paper: PMC5835924
Source: Rummagene, which extracts columns of genes from supplementary tables. Genes are given as human symbols even where the study used another organism, and not in the table's order.

Column: ol-15-04-4161.nxml--Gene
Caption: cDNA were calculated by the (2−ΔΔCq) method (16). Primer sequences used are presented in **Table I**  Specific primers used for polymerase chain reaction analysisGAPDHCDK1CDK2CDK4Cyclin D1Cyclin B1Cyclin A2MMP2MMP9Caspase-3p53JAK1JAK2STAT3Bcl-2
Genes (10): CDK4, MMP2, MMP9, STAT3, CDK1, JAK1, JAK2, GAPDH, CDK2, BCL2
